Paper: PMC9582652
Gene lists read by software from the paper's tables and supplementary files (Rummagene). Names were converted to human gene symbols, whatever the organism studied; row order is not kept.

Column: Table2.XLSX-module_brown-ALOX5
Caption: Click here for additional data file
Genes (585): ABI3BP, ABR, ACE, ACKR1, ACTA2, ACVRL1, ADAM12, ADAMTS1, ADAMTS12, ADAMTS2, ADAMTS4, ADAMTSL2, ADCY3, ADCY5, ADGRA2, ADGRF5, ADGRG1, ADGRL4, ADRA2A, AEBP1, AFAP1L1, AFAP1L2, AKT3, ALDH1A3, AMPD3, ANGPTL2, ANK3, ANTXR1, ANXA1, ANXA3, AOC3, APLNR, APOLD1, AQP1, ARAP3, ARHGAP23, ARHGEF17, ARMCX1, ARMCX2, ASPN, AXL, BCL6B, BGN, BHLHE41, C11orf96, C1QTNF1, C7, CALCRL, CALHM2, CAV1, CAVIN1, CAVIN3, CBL, CCDC102A, CCDC3, CCDC74A, CCDC8, CCDC80, CCL11, CCL19, CCL2, CCL21, CCN1, CCN2, CCN3, CCN4, CCN5, CD200, CD248, CD34, CD93, CDC42BPG, CDC42EP3, CDC42EP5, CDH11, CDH5, CDH6, CDR2L, CERCAM, CHD3, CHST1, CHST3, CHSY1, CLEC11A, CLEC14A, CLEC3B, CLIC6, CLIP2, CLIP3, CNN1, COL10A1, COL11A1, COL12A1, COL14A1, COL15A1, COL16A1, COL1A1, COL1A2, COL3A1, COL4A1, COL4A2, COL5A1, COL6A1, COL6A2, COL6A3, COL8A1, COL8A2, COLEC10, COMP, COX7A1, CPNE2, CPXM1, CPXM2, CRABP2, CRACDL, CREB3L1, CRIP2, CRISPLD2, CRMP1, CSGALNACT1, CSPG4, CST2, CTBP2, CTHRC1, CTSK, CTTNBP2NL, CTXN1, CXCL12, CYBRD1, CYS1, CYTH3, CYYR1, DACT1, DACT3, DBN1, DCHS1, DCN, DDR2, DENND2A, DLG3, DLL4, DOK5, DPT, DPYSL3, DTX3, DZIP1, EBF1, ECM1, EDIL3, EDNRA, EDNRB, EFEMP1, EFEMP2, EFNB1, EFNB2, EFS, EGR2, EHD2, EHD3, ELF4, ELK3, ELN, EMCN, EMILIN1, EMP1, ENDOD1, ENG, EPHA3, EPHB3, ESAM, EXOC3L2, F2R, F3, FAM163B, FAM167B, FAM171B, FAM43B, FAP, FAR1, FBLIM1, FBLN2, FBLN5, FBN1, FGD5, FGFR1, FHL2, FHOD1, FIBIN, FILIP1L, FJX1, FKBP10, FLNA, FLT1, FLT4, FMNL3, FMOD, FNDC1, FOXF1, FOXF2, FOXS1, FRZB, FSCN1, FSTL1, FSTL3, FZD1, FZD7, FZD8, GABBR1, GAL3ST4, GALNT7, GAS1, GAS7, GASK1B, GEM, GFPT2, GGT5, GJA1, GJA4, GJA5, GJC1, GLIPR2, GLIS3, GLT8D2, GNB4, GNG11, GPBAR1, GPC4, GPR4, GPRC5B, GPX8, GUCY1A1, GUCY1B1, HAND2, HDAC7, HEG1, HEPH, HEYL, HIF1A, HOMER3, HSPA12B, HSPB7, HSPG2, HTRA3, ID3, ID4, IGF1R, IGFBP5, IGFBP6, IGFBP7, IL33, IL34, INKA1, INMT, IQGAP1, IRAG1, ISLR, ISYNA1, ITGA11, ITGA3, ITGA9, ITGB4, ITGBL1, ITIH5, ITPR3, ITPRIP, JAG1, JAG2, JAM2, JAM3, JCAD, JUNB, KANK3, KCNE4, KCNQ1, KCNS3, KDR, KIF3C, KIRREL1, KIT, KLF2, KLF7, KRT80, LAMA2, LAMA4, LAMB1, LAMC2, LAMC3, LAYN, LBH, LDAF1, LDB2, LDLRAD3, LHFPL6, LIMCH1, LMCD1, LMO2, LOXL1, LOXL2, LPAR1, LPAR2, LRFN4, LRRC17, LRRC32, LTBP2, LTBP4, LTC4S, LUM, LXN, LZTS1, MAML2, MAP1A, MAP1B, MAP3K6, MARCHF3, MARVELD1, MBOAT2, MCAM, MDFI, MEAK7, MECOM, MEDAG, MEGF6, MFAP2, MFAP4, MFGE8, MGP, MICALL2, MITF, MLLT3, MMP14, MMP2, MMP28, MMP7, MMRN1, MMRN2, MN1, MOXD1, MRC2, MSRB3, MXRA5, MXRA8, MYCT1, MYH11, MYL9, MYLIP, MYO10, MYOF, NES, NEXN, NFATC1, NGF, NGFR, NIBAN1, NIBAN2, NID2, NLGN2, NOS3, NOTCH3, NOTCH4, NPDC1, NPR1, NRARP, NRGN, NRIP2, NRP2, NTM, NXN, OGFRL1, OGN, OLFML2A, OLFML2B, OLFML3, OSBPL5, P3H2, P3H3, PACS1, PALD1, PAM, PAMR1, PAPLN, PARVA, PCDH12, PCDH17, PCDHGC3, PDE1A, PDE2A, PDE3A, PDE4A, PDGFB, PDGFD, PDGFRA, PDGFRB, PDLIM3, PDLIM4, PDLIM7, PDP1, PDPN, PDZD4, PDZRN3, PEAR1, PECAM1, PELI2, PFKFB3, PFKP, PGF, PHETA2, PHLDB1, PIWIL4, PLA2G5, PLAC9, PLAT, PLAU, PLCD3, PLN, PLVAP, PLXDC1, PLXDC2, PLXND1, PMEPA1, PMP22, PODN, PODXL, POSTN, PPP1R14A, PPP2R3A, PRELP, PRKX, PRMT2, PROCR, PRRX1, PRSS23, PTGIR, PTGIS, PTH1R, PTN, PTPN13, PTPRB, PTPRE, PXDN, QSOX1, RAB31, RAB6B, RAI2, RALB, RAMP2, RAMP3, RARB, RARG, RASGRP3, RASL12, RBMS2, RCAN2, RCN3, RELL1, RERG, RFLNB, RGCC, RGS4, RHBDF1, RHOJ, RHOV, RIN2, ROBO4, ROR2, RPS6KA2, RRAD, RTL6, RTL8B, S1PR1, SAMD11, SCARF2, SCD5, SCTR, SEL1L3, SELP, SEMA3C, SEMA5B, SEMA6B, SERPINE2, SERPINH1, SFRP1, SFRP4, SFXN3, SGCA, SH2D3C, SHISA3, SLC24A3, SLC25A36, SLC35F2, SLC44A2, SLC4A3, SLC4A7, SLC6A6, SLC9A1, SLCO2A1, SLCO3A1, SLIT2, SLIT3, SMARCD3, SMIM10, SMOC2, SNAI1, SOD3, SOX17, SOX7, SPACA6, SPARC, SPART, SPECC1, SPINT1, SPON1, SPRED1, SPRY1, SRPX, SRPX2, SSBP2, SSC5D, SSPN, STING1, STMN2, STMN3, STON1, SULF1, SULF2, SVEP1, SYDE1, SYNPO2, SYT11, SYT13, TAGLN, TAMALIN, TANC1, TANC2, TBX2, TBXA2R, TCEAL3, TEAD4, TEK, TGFA, TGFB1I1, TGFB2, TGFB3, THBD, THBS1, THBS2, THY1, TIE1, TIMP1, TIMP2, TIMP3, TINAGL1, TLCD3A, TM4SF18, TMEM119, TMEM132A, TMEM158, TMEM204, TMEM51, TNC, TNFAIP6, TNFRSF21, TNXB, TP53I11, TPBG, TPM2, TPM4, TPPP3, TSPAN15, TSPAN18, TSPYL5, TUBA1A, TUBB6, TWIST1, UNC5B, VASH1, VCAN, VCL, VEGFC, VIM, VTCN1, WNT7B, ZDHHC1, ZNF532, ZNF853, ZSWIM6

Column: Table4.XLSX-multiCox-id
Caption: Click here for additional data file
Genes (9): DOK5, EFNB1, KLF2, PCDH17, PDLIM3, PDZD4, PGF, PLN, ROR2

Column: Table3.XLSX-uniCox-gene
Caption: Click here for additional data file
Genes (122): ADAM12, AFAP1L1, AMPD3, ARMCX1, C7, CBL, CCDC74A, CDR2L, CERCAM, CHST1, CLEC3B, CLIP2, COLEC10, CPXM1, CRABP2, CREB3L1, CSPG4, CTHRC1, CTTNBP2NL, CYTH3, DBN1, DOK5, EFNB1, ELF4, EMCN, ENG, EXOC3L2, FAM171B, FBLN2, FBLN5, FKBP10, FMNL3, FOXF2, FSCN1, FZD1, FZD7, GAL3ST4, GJA4, HDAC7, HIF1A, HOMER3, HTRA3, IGF1R, INMT, ITGA3, ITPR3, JAM2, KDR, KIF3C, KLF2, KRT80, LAMA4, LAMB1, LDB2, LDLRAD3, LOXL2, MAML2, MAP3K6, MARVELD1, MBOAT2, MCAM, MFAP2, MICALL2, MLLT3, MMP14, MMP7, MYLIP, NRGN, OGFRL1, OLFML2B, PACS1, PAM, PCDH17, PDE2A, PDE4A, PDLIM3, PDLIM7, PDZD4, PFKFB3, PFKP, PGF, PHLDB1, PLAU, PLCD3, PLN, PLXDC1, POSTN, PPP2R3A, PRMT2, PRSS23, PTPRE, RAB6B, RALB, RAMP3, RHBDF1, ROR2, S1PR1, SELP, SEMA5B, SERPINE2, SERPINH1, SFXN3, SLC4A7, SLC6A6, SLC9A1, SLCO2A1, SMARCD3, SPRED1, TEAD4, TEK, TMEM132A, TMEM158, TMEM51, TNFAIP6, TNFRSF21, TPM4, TSPAN15, UNC5B, VASH1, VCAN, VCL, ZNF532
